Paper: PMC10998584
Gene lists read by software from the paper's tables and supplementary files (Rummagene). Names were converted to human gene symbols, whatever the organism studied; row order is not kept.

Column: pnas.2315509121.sapp.pdf-0-Gene_name
Genes (25): ECHS1, ATP6V1H, PDP1, COX15, ODC1, HK1, VIM, SLC2A3, SDHD, MUC1, GPX4, SMOX, HMOX1, ENO1, SLC2A1, ADM, SRM, PGK1, SAT1, SMS, RPS18, TIMM13, MRPS22, ISCU, NDUFA2
